Paper: PMC4077977
Source: Rummagene, which extracts columns of genes from supplementary tables. Genes are given as human symbols even where the study used another organism, and not in the table's order.

Column: v1.xml-Table_1-Gene_symbol
Genes (13): CCL2, CCL20, CXCL8, EMP1, HAS2, ITGA2, LAMC2, SERPINE1, SLC2A3, THBS1, TM4SF1, VCAN, VTCN1
